Paper: PMC8674955
Source: Rummagene, which extracts columns of genes from supplementary tables. Genes are given as human symbols even where the study used another organism, and not in the table's order.

Column: Table1.XLSX-TableS1-regulator
Caption: Click here for additional data file
Genes (159): PRDX6 TNFAIP3 NCOA4 FTH1 CD44 FANCD2 TFR2 HSPA5 ACSL3 PANX1 CHAC1 ACO1 LPIN1 ABCC1 ATG4D GABARAPL1 SLC40A1 CS ISCU EGFR SNX4 SQSTM1 AKR1C2 CDO1 NRAS FLT3 SLC1A5 NOX1 MTDH DPP4 PGD HILPDA ENPP2 HELLS SLC38A1 NOX4 NFS1 NFE2L2 MAPK14 TP63 HIF1A AIFM2 GCLC SOCS1 TF CDKN1A VDAC2 PIK3CA AKR1C3 MT1G ALOX5 STAT3 LAMP2 WIPI1 FH GLS2 ALOXE3 BID MAPK9 FADS2 DUOX1 BAP1 TMBIM4 IDH1 NQO1 HSPB1 IREB2 SLC7A11 MTOR SESN2 ATF4 BMAL1 PRKAA2 KEAP1 ELAVL1 PRKAA1 CHMP6 BRD4 WIPI2 ACVR1B ATG3 CISD2 YY1AP1 TFRC SRC HSF1 ATF3 TLR4 PML SCP2 MUC1 TP53 BACH1 LPCAT3 ZEB1 EPAS1 GABARAPL2 SIRT1 ULK1 AKR1C1 MIOX ALOX12B ULK2 CAV1 PROM2 NF2 HMOX1 CBS RPL8 ATG7 ATP5MC3 ATG16L1 GCH1 ATG5 SLC3A2 NOX5 JUN OTUB1 MAPK8 CYBB CHMP5 ATG13 ALOX15 CA9 ALOX15B HMGB1 MAPK1 ACSF2 MYB ZFP36 G6PD CARS1 SCD ANO6 ATM CISD1 ACSL4 EGLN2 MAPK3 DNAJB6 EMC2 DUOX2 BECN1 MAP1LC3A SAT1 LONP1 RB1 TGFBR1 PLIN2 IFNG ALOX12 HRAS GPX4 GOT1 PEBP1 CDKN2A FBXW7 PHKG2 KRAS
